Gene lists read by software from the paper's tables and supplementary files (Rummagene). Names were converted to human gene symbols, whatever the organism studied; row order is not kept.

Genes (11): FOXP3, PTEN, TP53, MTHFR, ERBB2, CYP2D6, BRCA1, ERBB4, VDR, CASP8, ATM
Column: 12967_2019_Article_1968.nxml--Gene
Caption: can be considered as the main high risk genes among Iranian BC patients (Table **2**)  The most reported and high risk genes among Iranian BC patientsCYP2D6FOXP3LEPTINTGFβHER2ERBB4CASP8P53PTENVDRATMBRCA1MTHFRDNMT3ERα

Paper: PMC6615213
